Paper: PMC9417986
Gene lists read by software from the paper's tables and supplementary files (Rummagene). Names were converted to human gene symbols, whatever the organism studied; row order is not kept.

Column: 41564_2022_1191_MOESM3_ESM.xlsx-Página1-Unnamed_4
Caption: were obtained as part of this study. SARS-CoV-2 sequencing spanned February 2020 to June 202**1**  Information on the n = 3,803 SARS-CoV-2 Brazilian samples sequenced as part of this study
Genes (5): ERMAP, MCAT, MGAM, MTR, TFF2
